Source: Rummagene, which extracts columns of genes from supplementary tables. Genes are given as human symbols even where the study used another organism, and not in the table's order.

Genes (12): FCER2, CDC42BPA, CCL25, RHOU, CBY2, MAP2K7, JPH3, COQ8A, MCOLN1, PDE4A, KEAP1, ELAVL1
Column: 42003_2018_267_MOESM4_ESM.xlsx-Paternal-Unnamed_6
Caption: Table 1. All significant results of the parent-of-origin maternal and paternal GWAS for all **2**  Supplementary Data 2

Genes (13): NFIX, SCMH1, LYL1, ROBO2, CACNA1A, DAND5, IER2, GADD45GIP1, FBXL12, KANK2, FOXO6, ZNF846, BBS2
Column: 42003_2018_267_MOESM3_ESM.xlsx-Maternal-Unnamed_6
Caption: by testing each parentally inherited allele with the trait of interest, similar to previous studies7,8,**1**  Supplementary Data 1

Genes (13): CNTN3, MELK, ERAP1, MCTP1, FAM174A, CDH8, IGSF21, TPGS2, RIOK2, XIRP2, SLCO4C1, RGMB, HDGFL1
Column: 42003_2018_267_MOESM5_ESM.xlsx-Differential_GWAS-Unnamed_6
Caption: results of the parent-of-origin GWAS for all 21 phenotypes are included in Supplementary Data **3**  Supplementary Data 3

Paper: PMC6338666
